Gene lists read by software from the paper's tables and supplementary files (Rummagene). Names were converted to human gene symbols, whatever the organism studied; row order is not kept.

Genes (197): ABCB1 ACYP2 ADGRB3 ADGRV1 AGFG1 AKAP6 AKT3 ALG12 ALMS1 ANKS1B AP3B2 ATG2A ATP2A2 ATXN7 AUTS2 BABAM2 BBX BCL11A BCL11B BRINP2 BRSK2 C5orf63 CACNA1C CACNA1I CACNB2 CALB2 CALN1 CCDC122 CDH12 CDH13 CENPA CHRNA5 CNOT1 CNTN4 CSMD1 CTNNA2 CTNND1 CUL3 CUL9 CWC22 CYP7B1 CYRIB DCC DDX56 DGKI DGKZ DLGAP2 DLX1 DNAJA3 DNAJC11 DPP4 DRD2 EFNA5 EPHA5 EPN2 ERBB4 EXOC4 FAM120A FEZF1 FHIT FOXO3 FOXO6 FOXP1 FURIN FUT9 GABBR2 GALNT2 GATAD2A GMEB1 GPM6A GRAMD1B GRID1 GRIN2A GRM3 HCN1 HSPA9 IGSF9B IMMP2L IRF3 ITIH1 KCNB1 KDM4B KIF21B KLF12 KLF6 KLHL2 KLHL20 KLHL29 LETM2 LIMA1 LPCAT4 LPP LRRN2 LRRTM4 MAD1L1 MAN2A1 MAP7D1 MED27 MFAP3 MMP16 MRPS33 MSI2 MTMR4 MYO16 MYO19 NALCN NEBL NEGR1 NEK1 NFASC NHLH1 NKAIN2 NOD2 NPAS3 NPTXR NRGN NT5C2 NUP50 OLA1 OPCML OTUD7B PCDH7 PCGF3 PCLO PDE4B PIGO PITPNC1 PITPNM2 PLCH2 PLCL2 PLEKHA7 PLK2 PPDPF PPP1R16B PPP1R26 PRKD1 PRMT7 PSD3 PTPRF PTPRK PTPRN2 PTPRT QKI RAB5A RAI1 RASA3 RBFOX1 RBM26 RBMS3 RERE RGS6 RIMS1 RIPOR2 RNF111 SETD7 SF3B1 SGCD SIPA1L3 SLC39A8 SLCO6A1 SMG6 SNAP91 SND1 SNORC SORCS3 SP4 SP7 SPOCK3 STAG1 STK4 STUM TACC2 TBC1D15 TBC1D5 TCF4 THRB TMEM219 TMEM245 TMTC1 TMX1 TRANK1 TRPC4 TRPM6 TSNARE1 TSPAN16 TTYH3 TXNRD1 UFM1 ZDHHC2 ZEB2 ZNF365 ZNF536 ZNF804A ZNF823 ZNRF3 ZSCAN2 ZSWIM6
Column: 41537_2024_453_MOESM2_ESM.xlsx-Table_S2-Unnamed_15

Genes (210): ABCB9 ADAMTSL3 ADCY2 AGAP1 AGO2 AKAP6 ANAPC4 ANKS1B APBA1 ARID1B ARPP21 ASPDH ATF7IP ATXN2L ATXN7L2 AUTS2 AXIN1 BARHL2 BCL11A BCL2L12 BIRC6 BMPR2 C12orf76 CACNA1D CACNA1E CACNA2D3 CADM2 CALN1 CALU CAMK2N1 CCDC39 CDH8 CDH9 CDKAL1 CEP57 CHCHD3 CKM CLSTN2 COL11A1 CPNE7 CSE1L CTNNA2 CTNNB1 CUL3 CWC22 CYRIB DCC DDHD1 DENND4A DHRS11 DPYSL5 EFCAB5 EFR3B ELAVL2 EPHA3 EPHA5 ERBB4 ERLIN1 ESRRG EXOC4 FAM120A FAM193A FBXL17 FBXO31 FEZF1 FOXO6 FOXP1 GAD1 GATAD2B GATB GLIS3 GPD2 GPM6A GPR26 GRIN2A HNRNPA1L3 IGSF9B IKZF4 IMMP2L INO80 ITGA8 JMJD1C KALRN KCNH3 KCNJ3 KCNQ5 KDM2B KIAA0319 KIF21B KIF4B KIFBP KLHL2 KLHL29 KLHL32 KMT2D LCORL LNPEP LRP1B LRPPRC LRRC14 MAGI2 MAML3 MAN2A1 MCUR1 MDM4 MED27 MYH15 MYT1L NBAS NCAM1 NCOA2 NDUFS3 NEGR1 NEMP1 NFIX NMNAT2 NOL4L NPAS1 NPAS3 NR1D2 NTRK3 NYAP2 OGA OPCML PALM PCGF3 PDE1A PDE4D PDIA6 PDLIM7 PEF1 PEX16 PGPEP1 PHACTR3 PHIP PITPNB PITPNC1 PKD1L3 PKHD1 PLCL1 PLCL2 PLEKHA1 PLXNA2 PPARG PPP1R3C PRKD1 PTCH1 PTPRN2 QTMAN RAB11FIP5 RAB27B RAI1 RARG RBFOX1 RBL2 RBM25 RBMS1 RIMS2 RPEL1 RTN1 SGCD SGCZ SHISA9 SKIC8 SLC35D2 SLC39A8 SLC4A10 SLC4A8 SLC7A6 SMAP1 SND1 SNX29 SORCS3 SP4 SPATS2L SREK1IP1 SRPK2 ST3GAL3 ST6GALNAC3 STAB1 STAG1 STPG2 SYNRG SYT1 SYT7 TAB1 TANC2 TAOK1 TBC1D5 TENM2 TENM4 TFAP2B THSD7B TMEM245 TMOD3 TNR TNRC6A TRAIP TRIM37 TSC22D2 TSNARE1 TTC29 UHRF2 VAC14 WRN WSCD2 WWP2 ZBTB14 ZMIZ2 ZNF638
Column: 41537_2024_453_MOESM2_ESM.xlsx-Table_S3-Unnamed_15

Genes (147): ABCB9 ACYP2 ADGRB3 AKAP6 ALMS1 ANKS1B APBA1 ARFGEF2 ARID1B AUTS2 AVL9 BARHL2 BBX BCL11A BCL2L12 BRSK2 CACNA1I CACNB2 CADM2 CALN1 CCDC39 CDKAL1 CELF2 CELSR3 CNRIP1 CNTN4 CPNE7 CYRIB CYTH3 DCC DDX56 DGKI DIP2B DNMT3A DPF3 DPP4 DPYSL5 DYSF EFNA5 EIF5A2 EXOC4 FAM120A FAM124B FBXL17 FEZF1 FOXO3 FOXO6 FOXP1 GATAD2B GIP GPC1 GRID1 GRID2 IGSF9B IL20RB IMMP2L INPP5J KALRN KCNH3 KCNN3 KCNQ5 KDM4B KIF16B KIF21B KLF13 KLHL2 KLHL29 LARGE1 LARP1 LNPEP LRP4 LRRC4B LRRN2 MAML3 MAPK8IP1 MED15 MEF2C MIGA2 MMRN1 MYO19 MYT1L NCAM1 NCR3LG1 NEGR1 NEMP1 NFATC3 NFIX OPCML OTUD1 PARVG PCDH7 PDIA6 PIM3 PITPNC1 PLCL1 PLCL2 PLK2 PLXNA2 PPFIA2 PPIP5K2 PPP1R13B PRKD1 PRKN PTPRF PTPRN2 PTPRT RAI1 RARG RASA3 RBFOX1 RCBTB1 RERE RIMS2 RIPOR2 RNF111 RPEL1 RTN1 SETD7 SGCD SGCZ SIPA1L3 SLC12A8 SLC39A8 SORCS3 SP4 SPATS2L SRPK2 SSBP2 ST6GALNAC3 STOX1 SYNDIG1L TBC1D5 TDP2 TECPR2 TET2 THRB THSD7B TMEM245 TRA2B TSNARE1 TTBK1 WSCD2 ZEB2 ZNF407 ZNF800 ZNF804A ZNRF3
Column: 41537_2024_453_MOESM2_ESM.xlsx-Table_S4-Unnamed_19

Genes (770): ABCB1 ABCB9 ABHD1 ACO2 ACTR1A ACTR1B ACTR5 ACYP2 ADAMTSL3 ADGRB3 ADGRV1 AGBL5 AGFG1 AGO1 AGO3 AKAP6 AKT3 ALAS1 ALDOA ALG12 ALMS1 ALPK3 AMBRA1 ANAPC7 ANKK1 ANKRD11 ANKRD13A ANKRD23 ANKRD44 ANKRD45 ANKS1B AP1G1 AP3B2 APBB3 ARFGAP2 ARHGAP1 ARHGAP44 ARIH2 ARL2 ARL3 ARL5B ARPC3 ARSA ARTN ASPG ATAD2B ATG13 ATG2A ATP2A2 ATP5MC2 ATP5MJ ATP5MK ATP6V0B ATPAF2 ATXN7 AUTS2 B3GAT1 B9D1 BABAM2 BAG4 BANK1 BATF2 BBX BCL11A BCL11B BCL2L12 BOLL BORCS7 BRD1 BRINP2 BRSK2 BRWD1 BSN C12orf42 C12orf76 C2orf69 C3orf62 C5orf63 CA8 CACNA1C CACNA1D CACNA1I CACNA1S CACNA2D2 CACNB2 CALB2 CALN1 CAMKV CBX6 CCDC117 CCDC122 CCDC134 CCDC175 CCDC39 CCDC68 CCDC92 CD14 CD40 CDC16 CDC20 CDC42BPG CDH12 CDH13 CDHR4 CDIP1 CDK10 CDK2AP1 CEBPZ CEBPZOS CELSR3 CENPA CENPM CENPT CEP170 CGREF1 CHADL CHMP1A CHRM4 CHRNA3 CHRNA5 CHRNB4 CILP2 CIMIP7 CKAP5 CLCN3 CLP1 CLU CNNM2 CNOT1 CNOT7 CNTN4 COL7A1 COPA COQ10B CORO1A CORO7 CPD CPEB1 CPNE7 CREB3L1 CREB3L4 CREBRF CRELD2 CRTC2 CSDC2 CSMD1 CSTPP1 CTDP1 CTNNA1 CTNNA2 CTNNAL1 CTNND1 CUL3 CUL9 CWC22 CXXC5 CYP17A1 CYP2D7 CYP7B1 CYRIB DAG1 DARS2 DBF4 DCC DCP1A DDB2 DDHD2 DDX56 DEF8 DENND4B DESI1 DGKI DGKZ DHRS11 DIP2B DLGAP2 DLX1 DLX2 DNAH1 DNAH10 DNAJA3 DNAJC11 DNAJC19 DNPH1 DOC2A DPEP1 DPEP2 DPEP3 DPP4 DPYD DPYSL5 DRC3 DRD2 DRG2 DUS2 EDC4 EEF1A2 EFHB EFHD1 EFNA5 EHD1 EIF5 ELAC2 ELAPOR2 ELOVL1 ELOVL7 EMILIN1 EMX1 ENOX1 EP300 EPHA5 EPHX2 EPN2 EPPK1 ERBB4 ERCC8 ESAM ESPL1 ESRP2 ETF1 EXOC4 F2 FAM114A2 FAM120A FAM120AOS FAM124B FAM178B FAM186A FAM216A FAM221A FANCA FANCG FANCL FES FEZF1 FGFR1 FHIT FIP1L1 FOXO3 FOXO6 FOXP1 FRMD5 FTCDNL1 FURIN FUT9 FXR1 GABBR2 GALNT10 GALNT2 GAPT GATAD2A GATAD2B GDPD3 GGNBP2 GID4 GIGYF2 GIP GIT2 GLB1L2 GLT8D1 GLTP GLYCTK GMEB1 GMIP GNAI2 GNAT1 GNL3 GOLGA6L4 GOSR1 GPHA2 GPM6A GPN3 GPR135 GPR75-ASB3 GRAMD1B GRIA1 GRID1 GRIN2A GRM3 GSDME HARBI1 HARS1 HARS2 HCN1 HIVEP1 HMGN1 HMOX2 HSBP1L1 HSF5 HSPA9 HSPD1 HVCN1 HYDIN HYI HYKK IFT81 IGSF9B IHO1 IK IL20RB IMMP2L IMPDH2 INA INAVA INO80E INPP4B IP6K1 IP6K2 IREB2 IRF3 ITIH1 ITIH3 ITIH4 ITPKB JTB KCNB1 KCNG2 KCNK3 KCNS1 KCTD13 KDM3B KDM4A KDM4B KHK KIF21B KLC1 KLF12 KLF6 KLHDC8B KLHL2 KLHL20 KLHL21 KLHL29 KMT2E KMT5A L3HYPDH L3MBTL2 LACC1 LCAT LCMT2 LETM2 LHFPL3 LIMA1 LPAR2 LPCAT4 LPP LRP1 LRP4 LRRN2 LRRTM4 LSM1 MACIR MAD1L1 MADD MAJIN MAN2A1 MAP1A MAP3K12 MAP7D1 MAPDA MAPK3 MAPRE3 MARK3 MAU2 MCHR1 MDK MDM4 MED19 MED27 MED8 MEI1 METAP1D MFAP1 MFAP3 MFSD2B MGAT3 MMP16 MOB4 MPHOSPH9 MPL MRM2 MRPS30 MRPS33 MRTFA MSANTD2 MSI2 MSL2 MTMR4 MTRFR MYBPC3 MYO15A MYO16 MYO19 MYO1A MYT1L NAB2 NAGA NALCN NAT8 NAV2 NCAM1 NCAN NCK1 NCKIPSD NCOA5 NCSTN NDFIP2 NDRG4 NDUFA2 NDUFA6 NDUFAF2 NDUFAF7 NEBL NEGR1 NEK1 NEK4 NEMP1 NFASC NFATC3 NGEF NHLH1 NICN1 NKAIN2 NMB NMRAL1 NOD2 NOSIP NOTO NPAS3 NPC1L1 NPRL2 NPTXR NPY2R NR1H3 NRBP2 NRGN NRN1L NSD3 NSUN6 NT5C2 NT5DC2 NUCB2 NUDT1 NUP210L NUP50 NUTF2 OGDH OLA1 OPCML OPRD1 OSBPL3 OST4 OTUD7B P4HTM PAK6 PAM PBRM1 PBX4 PCBP2 PCCB PCDH7 PCDHA1 PCGF3 PCGF6 PCLO PCYT1A PDE4B PDIA3 PHETA2 PHF13 PHF2 PHF5A PHF7 PHLPP2 PIGO PIK3C2A PIK3C2B PITPNC1 PITPNM2 PKD1L3 PLA2G15 PLCB2 PLCH2 PLCL1 PLCL2 PLEKHA7 PLEKHO1 PLK2 PLXNB1 POC1B PP2D1 PPDPF PPIP5K1 PPIP5K2 PPM1M PPP1CC PPP1R13B PPP1R16B PPP1R26 PPP2R3A PPP2R5B PPP4C PPTC7 PRKAR2A PRKCD PRKD1 PRKD3 PRMT1 PRMT7 PRR12 PRR13 PRRG2 PSD3 PSKH1 PSMA4 PSMB10 PSMD6 PSME4 PSMG1 PTGIS PTK7 PTPRF PTPRK PTPRN2 PTPRT PUF60 PUS7 QKI QPCT QRICH1 RAB11FIP5 RAB13 RAB5A RAD9B RAI1 RANBP10 RANGAP1 RARG RASA3 RBFOX1 RBM26 RBM6 RBMS3 RBX1 RC3H1 RDH16 REEP2 REG3G RERE REV3L RFT1 RFTN2 RGS6 RHOA RILPL2 RIMS1 RIPOR2 RNF111 RNF112 RNF123 RNF38 RPEL1 RPS13 RPS19BP1 RPTOR RRAS RUNDC3B SATB2 SAXO2 SBNO1 SCAF1 SCRIB SDCCAG8 SDR9C7 SEC11A SEMA3F SEMA3G SERPINC1 SERPING1 SETD6 SETD7 SF3B1 SFMBT1 SFXN2 SFXN5 SGCD SH3RF1 SHISA8 SIPA1L3 SLC12A4 SLC12A5 SLC16A10 SLC25A17 SLC25A20 SLC26A6 SLC32A1 SLC35F6 SLC38A3 SLC38A7 SLC39A1 SLC39A8 SLC45A1 SLC4A10 SLC4A9 SLC60A2 SLC61A1 SLC66A2 SLC68A1 SLC6A9 SLC7A6 SLC7A6OS SLCO4C1 SLCO6A1 SMDT1 SMG6 SMIM15 SMIM45 SMPD3 SNAP91 SND1 SNF8 SNORC SNU13 SNX19 SNX20 SNX8 SORCS3 SP1 SP4 SP7 SPA17 SPATA2L SPATA31G1 SPATA33 SPATS2L SPCS1 SPG7 SPIRE2 SPOCK3 SPR SRA1 SREBF1 SREBF2 SRF SRPK2 SRR ST3GAL3 STAB1 STAG1 STAT6 STIMATE STIMATE-MUSTN1 STK31 STK4 STRC STUM SUFU SUGP1 SZT2 TACC2 TAF5 TAOK2 TBC1D10B TBC1D15 TBC1D5 TBX6 TCF20 TCF4 TCHP TCTN1 TDRD9 TEF TEKT2 TEX14 TGM5 TGM7 THAP3 THOC7 THRB TIE1 TKT TLCD3B TLR9 TM4SF19 TM4SF20 TM6SF2 TMED4 TMEM131 TMEM214 TMEM219 TMEM245 TMEM89 TMTC1 TMX1 TNFRSF13C TNR TOB2 TOM1L2 TP53BP1 TPM3 TRA2B TRAIP TRANK1 TRAPPC3 TRIM8 TRMT61A TRNAU1AP TRPC4 TRPM6 TRPV4 TSNARE1 TSNAXIP1 TSPAN16 TSSK6 TTBK1 TTC12 TTYH3 TUBGCP4 TUSC2 TXNRD1 UBE2Z UBXN2A UFM1 UHRF1 UQCC5 UQCRC1 USP4 VCP VPS29 VPS45 VPS9D1 VRK2 VSIG2 WBP1L WBP2NL WDR55 WDR6 WDR73 WDR76 WDR82 XBP1 XPNPEP3 XRCC3 XRCC6 YJEFN3 YTHDF2 ZBED4 ZBTB37 ZBTB48 ZC3H7B ZDHHC2 ZDHHC5 ZEB2 ZFHX3 ZFYVE21 ZMAT2 ZNF276 ZNF281 ZNF365 ZNF408 ZNF440 ZNF536 ZNF592 ZNF804A ZNF823 ZNHIT3 ZNRF3 ZSCAN2 ZSCAN29 ZSWIM6
Column: 41537_2024_453_MOESM2_ESM.xlsx-Table_S5-Unnamed_6

Genes (788): ABCB9 ACER3 ACO2 ACSBG1 ACYP2 ADAMTSL3 ADCY2 ADCY3 ADGRB1 AFF3 AFG1L AGAP1 AGBL2 AGBL5 AGO2 AKAP6 AKTIP ALAS1 ALMS1 AMIGO1 AMPD2 AMT ANAPC4 ANAPC7 ANKRD13A ANKS1B AP1G1 AP3B2 APBA1 APBB3 APEH APOBR ARFGEF2 ARHGAP39 ARID1B ARIH2 ARMC1 ARMH3 ARPC3 ARPP21 ARTN ASIC4 ASPDH ASXL1 ATF4 ATF7IP ATG10 ATP2A1 ATP2A2 ATP5MK ATP6V0B ATPAF2 ATXN1L ATXN2L ATXN7L2 AUTS2 AVL9 AXIN1 B3GAT2 B4GALNT2 B4GALT2 BANK1 BARHL2 BBS9 BCL11A BCL2L12 BIRC6 BLOC1S2 BMPR2 BOLL BRWD1 BSN BTAF1 C12orf43 C12orf76 C1QTNF4 C2orf69 C3orf62 C5orf63 C8orf82 CABP1 CACNA1D CACNA1E CACNA1I CACNA1S CACNA2D2 CACNA2D3 CADM2 CALN1 CALU CAMK2N1 CAMKV CCDC134 CCDC136 CCDC39 CCDC71 CCDC93 CCT7 CD14 CD19 CDC14B CDC20 CDC42 CDH8 CDH9 CDHR4 CDK2AP1 CDKAL1 CELF1 CELSR3 CENPM CENPT CEP57 CGREF1 CHADL CHCHD3 CHP1 CHST10 CHUK CIMIP7 CKB CKM CLN3 CLSTN2 CNNM2 CNRIP1 COL11A1 COL16A1 COL7A1 COQ10B CPEB1 CPLX1 CPNE7 CRAT CREB3L4 CRTC2 CSDC2 CSE1L CSRNP3 CTNNA2 CTNNAL1 CTNNB1 CTNND1 CTPS1 CUEDC2 CUL3 CWC22 CWF19L1 CYB561D1 CYB5B CYP2D7 CYRIB CYSTM1 DAG1 DAGLA DALRD3 DBN1 DCAF16 DCAF4 DCC DDHD1 DDN DDX18 DDX21 DDX27 DDX50 DDX52 DDX56 DEF8 DENND4A DENND4B DESI1 DHH DHRS11 DISP2 DLL4 DMXL2 DNAH1 DNAJA4 DNAJC17 DNAJC27 DOLPP1 DPEP2 DPEP3 DPF3 DPH2 DPP4 DPP8 DPYD DPYSL5 DRC3 DRG2 DUS2 DUSP11 DYSF EDC4 EEA1 EFCAB5 EFR3B EIF4E3 ELAVL2 ELOVL1 ELOVL3 EMILIN1 ENKD1 EP300 EPHA3 EPHA5 ERBB3 ERBB4 ERICH2 ERLIN1 ESRP2 ESRRG EXD2 EXOC4 FADS2 FAM120A FAM120AOS FAM171A1 FAM180B FAM184B FAM193A FAM216A FAM43B FAM76B FANCA FANCG FBXL17 FBXO31 FBXO41 FBXW4 FERMT3 FEZF1 FGF8 FGFBP3 FHIP1A FKBP2 FMNL3 FNBP4 FOXH1 FOXO3 FOXO6 FOXP1 FREY1 FSCN3 FTCDNL1 FXR1 GAD1 GARIN1B GATAD2B GATB GBF1 GCC1 GFOD2 GGNBP2 GID4 GIN1 GIT2 GLDN GLIS3 GLT8D1 GLTP GLYCTK GNAI2 GNAT1 GNB5 GNL3 GPD2 GPM6A GPN3 GPR26 GPR75-ASB3 GPT GPX1 GRIN2A GRK6 GSTM4 H2AZ2 HABP4 HACD3 HARS1 HARS2 HBEGF HCRTR1 HEATR4 HHLA2 HMGN1 HMGN3 HNF1A HNRNPA1L3 HPS6 HSF5 HSPD1 HVCN1 HYI IFT81 IGDCC4 IGF2BP1 IGIP IGSF9B IHO1 IK IKZF4 IL20RB IL27 IMMP2L IMPDH2 INA INAVA INO80 INTS14 IP6K1 IP6K2 IPO13 IRAK1BP1 IRF3 IST1 ITGA8 ITIH1 ITIH3 ITIH4 IVD JMJD1C JTB KALRN KCNB1 KCNH3 KCNH7 KCNIP2 KCNJ3 KCNQ5 KDM2B KDM4A KHK KIAA0319 KIF21B KIF3B KIF4B KIFBP KLC1 KLHDC8B KLHL2 KLHL29 KLHL32 KMT2D KMT2E KMT5A KNL1 KNSTRN L3MBTL2 LAMB2 LARGE2 LAT LCAT LCORL LDB1 LNPEP LONRF2 LRP1B LRPPRC LRRC14 LRRC4B LRRN2 LSM5 MACIR MACROD1 MADD MAGI2 MAML3 MAN2A1 MAP1LC3B MAP3K20 MAPK8IP1 MAPRE3 MARK3 MARVELD3 MAST3 MCRS1 MCUR1 MDM4 MED19 MED27 MED8 MEF2C MEI1 MGAT3 MIEF1 MIGA2 MOB4 MON1A MPHOSPH9 MPL MRM1 MRPL28 MRTFA MSL2 MSMO1 MST1 MST1R MTCH2 MTFR1 MTMR2 MTMR4 MTRFR MTSS2 MUL1 MYBPC3 MYBPHL MYH15 MYO15A MYO19 MYO1A MYT1L NAGA NAT8 NBAS NCAM1 NCAPG NCK1 NCKIPSD NCOA2 NDUFA2 NDUFA6 NDUFS3 NEGR1 NEK4 NEMP1 NFAM1 NFAT5 NFATC2IP NFATC3 NFIX NFKB2 NICN1 NISCH NKIRAS1 NMNAT2 NOL4L NOLC1 NOP58 NOSIP NOTO NOVA1 NPAS1 NPAS3 NPC1L1 NPIPB6 NPIPB8 NPM3 NPRL2 NR1D2 NRN1L NT5C3A NT5DC2 NTRK3 NUMB NUP160 NUP210L NUPR1 NUTF2 NYAP2 OASL OGA OGDH OPCML OPN1SW OST4 P4HTM PAIP2B PALM PAM PAX4 PAXIP1 PBRM1 PCCB PCDH17 PCDHA1 PCGF3 PCGF6 PCYOX1 PCYT1A PDE1A PDE1C PDE4D PDIA6 PDLIM7 PEF1 PEX16 PFDN1 PFKFB4 PGPEP1 PHACTR3 PHETA2 PHF2 PHF5A PHF7 PHGR1 PHIP PHLPP2 PIGO PIK3C2B PIK3R2 PINK1 PITPNB PITPNC1 PITPNM2 PITX3 PKD1L3 PKHD1 PLA2G15 PLAGL2 PLCL1 PLCL2 PLEKHA1 PLEKHG7 PLEKHM3 PLXNA2 PLXNB1 POFUT1 POM121 POMC POU3F2 PPA2 PPARG PPIA PPIP5K2 PPM1E PPM1M PPP1CC PPP1R13B PPP1R16A PPP1R3C PPP2R3A PPRC1 PPTC7 PRADC1 PREX1 PRKAR2A PRKD1 PRMT1 PRMT7 PRPF40B PRR12 PRR7 PRRG2 PSD PSEN1 PSKH1 PSMA5 PSMB10 PSMC3 PSME4 PSMG1 PTCH1 PTPA PTPRF PTPRJ PTPRN2 PURB PURG PUS7 QRICH1 QTMAN RAB11A RAB11FIP5 RAB13 RAB27B RAB5B RABEP2 RAD51C RAD9B RAI1 RANBP10 RANGAP1 RAPSN RARG RBFOX1 RBL2 RBM25 RBM5 RBM6 RBMS1 RBX1 RECQL4 REEP3 RFT1 RFTN2 RHEBL1 RHOA RILPL2 RIMS2 RNF123 RNF4 RP9 RPEL1 RPS19BP1 RPS26 RPTOR RRAS RTF1 RTN1 RUNX1T1 SATB2 SAXO2 SBK1 SBNO1 SCAF1 SCG3 SCMH1 SEMA3F SEMA3G SERPING1 SF3B1 SFMBT1 SFXN5 SGCD SGCZ SGF29 SH2B1 SH3GL3 SHISA8 SHISA9 SKA2 SKIC8 SLC12A4 SLC24A1 SLC25A17 SLC25A20 SLC26A6 SLC35D2 SLC35G2 SLC38A3 SLC39A1 SLC39A13 SLC39A8 SLC44A5 SLC4A10 SLC4A8 SLC4A9 SLC6A9 SLC7A6 SLC7A6OS SLFNL1 SMAP1 SMIM45 SMPD3 SMYD5 SND1 SNU13 SNX29 SORCS3 SORT1 SP1 SP4 SP7 SPATA31G1 SPATS2L SPCS1 SPI1 SPNS1 SRA1 SREBF1 SREBF2 SREK1IP1 SRPK2 ST13 ST3GAL3 ST6GALNAC3 STAB1 STAG1 STAU1 STIMATE STIMATE-MUSTN1 STOX1 STPG2 SULT1A1 SULT1A2 SUMO1 SUOX SYNGR1 SYNRG SYPL2 SYT1 SYT3 SYT7 SZT2 TAB1 TAF5 TANC2 TANK TAOK1 TBC1D5 TCF20 TCF25 TCHP TCTA TCTN1 TDP2 TEF TENM2 TENM4 TET2 TEX14 TFAP2B TFAP2D THRB THSD7B TIE1 TINAGL1 TM4SF19 TM9SF4 TMBIM6 TMED4 TMEM160 TMEM170B TMEM214 TMEM245 TMEM258 TMEM89 TMOD2 TMOD3 TNIP2 TNKS2 TNR TNRC6A TOB2 TOM1L2 TPD52L3 TPM3 TRAIP TRIM37 TRMT61A TRPT1 TSC22D2 TSHZ3 TSNARE1 TSNAXIP1 TTC21B TTC27 TTC29 TUBB3 TUFM TUSC2 TYW1B UBA7 UBE2E1 UHRF2 ULK4 UQCC5 UQCRC1 USP4 VAC14 VCP VPS29 VRK2 WBP2NL WDR55 WDR6 WDR82 WNT4 WRN WSCD2 WWP2 XRCC3 XRCC6 YIPF4 ZBTB14 ZC3H4 ZC3H7B ZCCHC14 ZCCHC4 ZDHHC5 ZEB2 ZFTRAF1 ZFYVE1 ZFYVE21 ZMAT2 ZMIZ2 ZNF19 ZNF276 ZNF367 ZNF638 ZNF709 ZNF800 ZNF804A ZNFX1 ZNHIT3
Column: 41537_2024_453_MOESM2_ESM.xlsx-Table_S6-Unnamed_6

Genes (553): ABCB9 ABCC8 ABHD1 ABITRAM ACO2 ACYP2 ADGRB3 AGBL5 AGFG1 AKAP6 ALAS1 ALMS1 AMBRA1 AMT ANAPC7 ANKRD13A ANKS1B AP1G1 AP3B2 APBA1 APBB3 APEH ARFGAP2 ARFGEF2 ARHGAP1 ARID1B ARIH2 ARPC3 ARTN ASPDH ATAD2B ATG13 ATP2A2 ATP5MC2 ATP5MJ ATP5MK ATP6V0B ATP6V1C2 ATPAF2 AUTS2 AVL9 B4GALT2 BANK1 BARHL2 BBX BCL11A BCL2L12 BOLL BORCS7 BRSK2 BRWD1 BSN C12orf43 C12orf76 C2orf69 C3orf62 C5orf63 CABP1 CACNA1I CACNA1S CACNA2D2 CACNB2 CADM2 CALB2 CALN1 CAMK2B CAMKV CCDC122 CCDC134 CCDC39 CCDC62 CCDC71 CCNB2 CCSER1 CD14 CD40 CD47 CDC16 CDC20 CDHR4 CDK2AP1 CDK5R1 CDKAL1 CELF2 CELSR3 CENPA CENPM CENPT CGREF1 CHADL CHRM4 CIMIP7 CKAP5 CNNM2 CNRIP1 CNTN4 COL7A1 COQ10B CPD CPEB1 CPNE7 CPNE8 CRAT CREB3L4 CRTC2 CSDC2 CSE1L CSTPP1 CTNNAL1 CTNND1 CUL3 CUL9 CYP17A1 CYP2D7 CYRIB CYTH3 DAG1 DAND5 DCC DDB2 DDX27 DDX56 DEF8 DENND4B DGKI DGKZ DHRS11 DIP2B DNAH1 DNAJC19 DNMT3A DNPH1 DOLPP1 DPEP1 DPEP2 DPEP3 DPF3 DPH2 DPP4 DPYD DPYSL5 DRC3 DRG2 DUS2 DYSF EDC4 EFNA5 EFR3B EIF2AK1 EIF5A2 ELOVL1 ELOVL7 ELP1 EMILIN1 EMX1 EP300 EPHA5 ERCC8 ESPL1 ESRP2 EXOC4 F2 FAM120A FAM120AOS FAM124B FAM216A FANCA FANCG FARSA FAXDC2 FBXL17 FEZF1 FMNL3 FOXO3 FOXO6 FOXP1 FRRS1L FTCDNL1 FXR1 GATAD2B GEMIN5 GGNBP2 GID4 GIP GIT2 GLT8D1 GLYCTK GNAI2 GNAT1 GNL3 GOSR1 GPC1 GPD2 GPM6A GPN3 GPR75-ASB3 GPX1 GRID1 GRID2 HARBI1 HARS1 HARS2 HMGN1 HNF1A HSCB HSPD1 HTR5A HVCN1 HYDIN HYI IFT57 IFT81 IGSF9B IHO1 IK IL20RB IMMP2L IMPDH2 INA INAVA INPP5J IP6K1 IP6K2 IPO13 IRF3 ITIH1 ITIH3 ITIH4 JTB KALRN KCNH3 KCNK3 KCNN3 KCNQ5 KDM4A KDM4B KHK KIAA0319 KIF16B KIF21B KLC1 KLF13 KLHDC8B KLHL2 KLHL29 KMT2E KMT5A L3MBTL2 LACC1 LARGE1 LARGE2 LARP1 LCAT LHFPL3 LNPEP LRP4 LRRC4B LRRN2 MADD MAML3 MAP3K20 MAPK8IP1 MAPRE3 MARVELD3 MC1R MCHR1 MCRS1 MDK MDM4 MED15 MED19 MED8 MEF2C MEI1 MGAT3 MIEF1 MIGA2 MMRN1 MOB4 MON1A MPHOSPH9 MPL MRM1 MSMO1 MST1R MTRFR MYBPC3 MYO15A MYO19 MYO1A MYO1D MYO1E MYT1L NAB2 NAGA NAT8 NCAM1 NCKIPSD NCOA5 NCR3LG1 NDUFA2 NDUFA6 NDUFAF2 NEGR1 NEK4 NEMP1 NFAM1 NFATC3 NFIX NICN1 NOSIP NOTO NOVA1 NPC1L1 NPRL2 NPY2R NRN1L NT5DC2 NUDCD3 NUP210L NUTF2 OASL OGDH OPCML OST4 OTUD1 P4HTM PAIP2B PAM PARVG PAXIP1 PBRM1 PCCB PCDH7 PCDHA1 PCGF6 PCYT1A PDIA6 PEX16 PHETA2 PHF2 PHF5A PHF7 PHLPP2 PIGO PIK3C2B PIM3 PITPNB PITPNC1 PITPNM2 PKD1L3 PLA2G15 PLA2G3 PLCL1 PLCL2 PLK2 PLXNA2 PLXNB1 PMS2 POLR3H POMC PPFIA2 PPIP5K2 PPM1M PPP1CC PPP1R13B PPTC7 PRKAR2A PRKD1 PRKN PRMT1 PRMT7 PRPF40B PRR12 PRRG2 PSKH1 PSMB10 PSMC3 PSMD11 PSME4 PSMG1 PTK7 PTPA PTPRF PTPRN2 PTPRT PUS7 QRICH1 RAB11FIP5 RAB13 RAB27B RAD9B RAI1 RANBP10 RANGAP1 RARG RASA3 RBFOX1 RBM5 RBM6 RCBTB1 RDH16 RERE RFT1 RFTN2 RHOA RILPL2 RIMS2 RIPOR2 RNF111 RNF123 RPEL1 RPS19BP1 RPTOR RRAS RTN1 SAXO2 SBNO1 SCAF1 SDR9C7 SEMA3F SEMA3G SEMA6D SERPING1 SETD7 SF3B1 SFMBT1 SFXN5 SGCD SGCZ SHISA8 SIPA1L3 SLC12A4 SLC12A5 SLC12A8 SLC25A17 SLC25A20 SLC26A6 SLC2A2 SLC35F6 SLC38A3 SLC39A1 SLC39A8 SLC4A10 SLC4A9 SLC61A1 SLC6A9 SLC7A6 SLC7A6OS SMIM15 SMIM45 SMPD3 SND1 SNF8 SNU13 SORCS3 SP1 SP4 SP7 SPA17 SPATA31G1 SPATS2L SPCS1 SPIRE2 SPR SRA1 SREBF1 SREBF2 SRF SRPK2 SSBP2 ST3GAL3 ST6GALNAC3 STAB1 STAT6 STAU1 STIMATE STIMATE-MUSTN1 STOX1 SYCE2 SYNDIG1L SZT2 TAB1 TAF5 TBC1D5 TCF20 TCF25 TCHP TCTA TCTN1 TDP2 TECPR2 TEF TET2 THRB THSD7B TIE1 TKT TLR9 TM4SF19 TM4SF20 TMBIM6 TMED4 TMEM170B TMEM214 TMEM245 TMEM89 TNR TOB2 TOM1L2 TPM3 TRA2B TRAIP TSNARE1 TSNAXIP1 TTBK1 TUBB3 TUSC2 UBE2E1 UBE2L6 UBE2Z UBXN2A UHRF1 UQCC5 UQCRC1 USP4 USP42 VCP VPS29 WBP1L WBP2NL WDR55 WDR6 WDR82 WSCD2 XRCC3 ZC3H7B ZDHHC5 ZEB2 ZFHX3 ZFYVE21 ZMAT2 ZNF207 ZNF276 ZNF407 ZNF408 ZNF638 ZNF800 ZNF804A ZNFX1 ZNHIT3 ZNRF3 ZSWIM6
Column: 41537_2024_453_MOESM2_ESM.xlsx-Table_S7-Unnamed_6

Paper: PMC10914834
